Gene lists read by software from the paper's tables and supplementary files (Rummagene). Names were converted to human gene symbols, whatever the organism studied; row order is not kept.

Genes (99): AADAT, ACAA1, ACAA2, ACACA, ACACB, ACADL, ACADM, ACADS, ACADVL, ACAT2, ACO2, ACOT2, ACOT8, ACOX1, ACSL1, ACSL4, ACSL5, ACSM3, ACSS1, ADH1C, ADH7, ADIPOR2, ADSL, ALAD, ALDH1A1, ALDH3A1, ALDH3A2, ALDH9A1, ALDOA, AOC3, APEX1, APOB, APOE, AQP7, ARV1, AUH, BCKDHB, BLVRA, BMPR1B, BPHL, CA2, CA4, CA6, CBR1, CBR3, CD1D, CD36, CES1, CYP51A1, CYP7A1, DGAT2, DGKQ, DHCR7, ELOVL6, EPHX2, ERLIN1, ERLIN2, FASN, FDFT1, FDPS, FGF1, FMO5, GGPS1, GNB3, GPAM, HMGCR, HMGCS1, IDI1, KPNB1, LDLR, LDLRAP1, LMF1, LPCAT3, LSS, MBTPS1, MBTPS2, MIX23, MVD, MVK, NFYA, NFYB, NFYC, NR1H4, PMVK, POR, PRKAA1, RAN, SC5D, SCAP, SCD, SEC14L2, SERPINA12, SOD1, SP1, SQLE, SREBF1, SREBF2, TM7SF2, TTC39B
Column: Table_1.XLS-lipid_metabolism-related_genes-ABCG1
Caption: (DELs) were collected from the KEGG database and Molecular Signature Database (MSigDB version 7.4) (**Supplementary Table 1**)  Click here for additional data file

Genes (100): ARSL, CIDEA, CPOX, CPT1A, CPT2, CRAT, CRYZ, CYP1A1, CYP4A11, CYP4A22, D2HGDH, DECR1, DHCR24, DLD, DLST, ECH1, ECHS1, ECI1, ECI2, EHHADH, ELOVL5, ENO2, ENO3, EPHX1, ERP29, ETFDH, FABP1, FABP2, FH, FMO1, G0S2, GABARAPL1, GAD2, GAPDHS, GCDH, GLUL, GPD1, GPD2, GRHPR, GSTZ1, H2AZ1, HADH, HADHB, HAO2, HCCS, HIBCH, HMGCL, HMGCS2, HPGD, HSD17B10, HSD17B11, HSD17B4, HSD17B7, HSDL2, HSP90AA1, HSPH1, IDH1, IDH3B, IDH3G, IL4I1, INMT, KMT5A, LDHA, LGALS1, LTC4S, MAOA, MCEE, MDH1, MDH2, ME1, METAP1, MGLL, MIF, MLYCD, NBN, NCAPH2, NSDHL, NTHL1, ODC1, OSTC, PCBD1, PDHA1, PDHB, PPARA, PRDX6, PSME1, PTPRG, PTS, RAP1GDS1, RDH11, RDH16, REEP6, RETSAT, S100A10, SDHA, SDHC, SDHD, SERINC1, SLC22A5, SMS
Column: Table_1.XLS-lipid_metabolism-related_genes-CEL
Caption: (DELs) were collected from the KEGG database and Molecular Signature Database (MSigDB version 7.4) (**Supplementary Table 1**)  Click here for additional data file

Genes (99): AACS, ABHD3, ABHD4, ACAT1, ACHE, ACP6, ACSS3, AGK, AGPAT1, AGPAT2, AGPAT3, AGPAT4, AGPAT5, ALPI, ARF1, ARF3, AWAT2, BCHE, BDH1, BDH2, BMX, CDIPT, CDS1, CDS2, CEPT1, CHAT, CHKA, CHKB, CHPT1, CPNE1, CPNE3, CPNE6, CPNE7, CRLS1, CSNK2A1, CSNK2A2, CSNK2B, DDHD1, DDHD2, DGAT1, DGAT2L6, ENPP6, ETNK1, ETNK2, ETNPPL, FIG4, GDE1, GDPD1, GDPD3, GDPD5, GNPAT, GPAT2, GPAT3, GPAT4, GPCPD1, GPD1L, HACD4, HADHA, HMGCLL1, INPP4A, INPP4B, INPP5D, INPP5E, INPP5F, INPP5J, INPP5K, INPPL1, LCLAT1, LIPH, LIPI, LPCAT1, LPCAT2, LPCAT4, LPGAT1, LPIN1, LPIN2, LPIN3, MBOAT1, MBOAT2, MBOAT7, MFSD2A, MIGA1, MIGA2, MTM1, MTMR1, MTMR10, MTMR12, OXCT1, OXCT2, SUCLG1, SUCLG2, TDO2, TP53INP2, UBE2L6, UGDH, UROD, UROS, VNN1, YWHAH
Column: Table_1.XLS-lipid_metabolism-related_genes-SUCLA2
Caption: (DELs) were collected from the KEGG database and Molecular Signature Database (MSigDB version 7.4) (**Supplementary Table 1**)  Click here for additional data file

Genes (99): MTMR2, MTMR3, MTMR4, MTMR6, MTMR7, MTMR8, MTMR9, OCRL, OSBPL10, OSBPL5, OSBPL8, PCTP, PCYT1A, PCYT1B, PCYT2, PEMT, PGS1, PHOSPHO1, PI4K2A, PI4K2B, PI4KA, PI4KB, PIK3C2A, PIK3C2B, PIK3C2G, PIK3C3, PIK3CA, PIK3CB, PIK3CD, PIK3CG, PIK3R1, PIK3R2, PIK3R3, PIK3R4, PIK3R5, PIK3R6, PIKFYVE, PIP4K2A, PIP4K2B, PIP4K2C, PIP4P1, PIP5K1A, PIP5K1B, PIP5K1C, PISD, PITPNB, PITPNM1, PITPNM2, PITPNM3, PLA1A, PLA2G10, PLA2G12A, PLA2G15, PLA2G1B, PLA2G2A, PLA2G2D, PLA2G2E, PLA2G2F, PLA2G3, PLA2G4A, PLA2G4B, PLA2G4C, PLA2G4D, PLA2G4E, PLA2G4F, PLA2G5, PLA2G6, PLA2R1, PLAAT1, PLAAT2, PLAAT3, PLAAT4, PLAAT5, PLB1, PLBD1, PLD1, PLD2, PLD3, PLD4, PLD6, PLEKHA1, PLEKHA2, PLEKHA3, PLEKHA4, PLEKHA5, PLEKHA6, PLEKHA8, PNPLA2, PNPLA3, PNPLA6, PNPLA7, PNPLA8, PTDSS1, PTDSS2, PTEN, PTPMT1, PTPN13, RAB14, RAB4A
Column: Table_1.XLS-lipid_metabolism-related_genes-MTMR14
Caption: (DELs) were collected from the KEGG database and Molecular Signature Database (MSigDB version 7.4) (**Supplementary Table 1**)  Click here for additional data file

Genes (99): ABCA2, ABHD12, ABHD12B, ABHD16A, ABHD16B, ABHD5, ABHD6, ABHD8, ACSL3, ADGRF5, AGAP2, AJUBA, ALOX15, ALOX15B, AMBRA1, ANGPTL3, APOA1, APOA2, APOA4, APOA5, APOC1, APOC2, ATG14, ATM, BPNT1, BPNT2, CAPN2, CCKBR, CCL19, CCL21, CCR7, CD19, CD81, CDC42, CETP, CHRM5, CISH, CLN3, CLN8, CSF1R, CWH43, CYP2W1, DAB2IP, DBI, DGKA, DGKB, DGKD, DGKE, DGKG, DGKH, DGKZ, DHDDS, DNAJC19, DOLK, DOLPP1, DPAGT1, DPM1, DPM2, DPM3, EFR3A, EFR3B, ENPP2, ENPP7, EPHA8, FABP3, FABP5, FADS1, FAR1, FGF2, FGFR3, FGR, FITM1, FITM2, FLT1, HYCC1, HYCC2, PLPP6, RUFY1, SACM1L, SBF1, SBF2, SELENOI, SLC44A1, SLC44A2, SLC44A3, SLC44A4, SLC44A5, STARD10, STARD7, SYNJ1, SYNJ2, TIPE1, TIPE2, TIPE3, TMEM86B, TNFAIP8, TPTE, TPTE2, VAC14
Column: Table_1.XLS-lipid_metabolism-related_genes-RAB5A
Caption: (DELs) were collected from the KEGG database and Molecular Signature Database (MSigDB version 7.4) (**Supplementary Table 1**)  Click here for additional data file

Genes (97): FPR2, GALR2, GATA6, GPAA1, GPLD1, GPX4, HACD2, HDHD5, HEXB, HTR2A, HTR2B, HTR2C, IDI2, IMPA1, IMPA2, INPP1, INPP5A, INPP5B, IP6K1, IP6K2, IP6K3, IPMK, IRS1, ISYNA1, ITPKA, ITPKB, ITPKC, KIT, KLF4, LCAT, LGALS13, LIPC, LIPG, LPL, LYN, MECP2, MPPE1, MTMR11, NAPEPLD, NKX2-1, NOD2, NR1H2, NR1H3, NUS1, OC90, P2RY12, P3R3URF, PAFAH1B1, PCSK9, PDGFA, PDGFB, PDGFRA, PDGFRB, PDXP, PGAP1, PGAP2, PGAP3, PGAP4, PGP, PHB2, PIGA, PIGB, PIGC, PIGF, PIGG, PIGH, PIGK, PIGL, PIGM, PIGN, PIGO, PIGP, PIGQ, PIGS, PIGT, PIGU, PIGV, PIGW, PIGX, PIGY, PIGZ, PIK3IP1, PIP4P2, PIP5KL1, PLA2G12B, PLA2G2C, PLA2G7, PLAA, PLBD2, PLCB1, PLCB2, PLCD1, PLCD4, PLCG1, PLCG2, PLCH2, PLEK
Column: Table_1.XLS-lipid_metabolism-related_genes-FLT3
Caption: (DELs) were collected from the KEGG database and Molecular Signature Database (MSigDB version 7.4) (**Supplementary Table 1**)  Click here for additional data file

Genes (99): ABCC1, ABCD1, ACAD10, ACAD11, ACBD4, ACBD5, ACBD6, ACBD7, ACLY, ACOT1, ACOT11, ACOT12, ACOT13, ACOT4, ACOT6, ACOT7, ACOT9, ACOX2, ACOX3, ACOXL, ACSBG1, ACSBG2, ACSF2, ACSF3, ACSL6, ACSM6, AKR1C3, ALOX12, ALOX12B, ALOX5, ALOX5AP, PLPP2, PLPP3, PLPP4, PLPP5, PLPPR1, PLPPR2, PLPPR3, PLPPR4, PLPPR5, PLSCR1, PLSCR3, PNLIPRP2, PON1, PPARD, PRKCD, PRKD1, PROCA1, PTK2, PTK2B, PYURF, RAB38, RUBCN, SAMD8, SCARB1, SERAC1, SERINC2, SERINC3, SERINC4, SERINC5, SGMS1, SGMS2, SGPP1, SH3YL1, SLA2, SLC27A1, SMG1, SMPD1, SMPD2, SMPD3, SMPD4, SMPDL3B, SOCS1, SOCS2, SOCS3, SOCS4, SOCS5, SOCS6, SOCS7, SPHK2, SPTLC1, SPTLC2, SRC, SRD5A3, STOML2, TAMM41, TEK, TGFB1, THEM5, TMEM150A, TMEM38B, TTC7A, TTC7B, VAV2, VAV3, WASHC1, WDR81, WDR91, ZP3
Column: Table_1.XLS-lipid_metabolism-related_genes-PLPP1
Caption: (DELs) were collected from the KEGG database and Molecular Signature Database (MSigDB version 7.4) (**Supplementary Table 1**)  Click here for additional data file

Genes (99): ACSS2, AKT1, AKT2, AKT3, AMACR, AWAT1, BCKDHA, CBR4, CPT1B, CROT, CYP1A2, CYP1B1, CYP2C19, CYP2C8, CYP2C9, CYP2J2, CYP2U1, CYP4B1, CYP4F11, CYP4F2, CYP4F22, CYP4F3, CYP4F8, CYP8B1, DECR2, DPEP1, DPEP2, DPEP3, ELOVL1, ELOVL2, ELOVL3, ELOVL4, ELOVL7, FAAH, FAAH2, FADS2, GGT1, GGT5, GPX1, GPX2, HACD1, HACD2, HACD3, HACD4, HACL1, HILPDA, HPGDS, HSD17B12, HSD17B3, HSD17B8, HTD2, LIPE, LTA4H, MAPKAPK2, MCAT, MECR, MID1IP1, MMAA, MMUT, MORC2, NDUFAB1, NUDT19, NUDT7, OLAH, PCCA, PCCB, PECR, PHYH, PLIN1, PON2, PON3, PPT1, PPT2, PRKAA2, PRKAB2, PRKAG2, PRXL2B, PTGDS, PTGES, PTGES2, PTGES3, PTGIS, PTGR1, PTGR2, PTGS1, PTGS2, RXRA, SCD5, SCP2, SLC25A1, SLC25A17, SLC25A20, SLC27A2, SLC27A3, TBXAS1, TECR, TECRL, THEM4, THRSP
Column: Table_1.XLS-lipid_metabolism-related_genes-ALOXE3
Caption: (DELs) were collected from the KEGG database and Molecular Signature Database (MSigDB version 7.4) (**Supplementary Table 1**)  Click here for additional data file

Genes (99): ABCA1, ACER1, ACER2, ACER3, AKR1A1, AKR1B1, ALDH1B1, ALDH2, ALDH3B1, ALDH3B2, ALDH7A1, ARSA, ARSB, ARSD, ARSF, ARSG, ARSH, ARSI, ARSJ, ARSK, ARSL, ASAH1, ASAH2, B3GALNT1, B4GALNT1, CERK, CERS1, CERS2, CERS3, CERS4, CERS5, CERS6, CERT1, CH25H, CPTP, CSNK1G2, CTSA, CYP27A1, CYP46A1, DEGS1, DEGS2, DGKI, EBP, ESYT1, ESYT2, ESYT3, FA2H, GALC, GBA1, GBA2, GK, GK2, GLA, GLB1, GLB1L, GLTP, GLYCTK, GM2A, HEXA, KDSR, LBR, MSMO1, MYLIP, NEU1, NEU2, NEU3, NEU4, ORMDL1, ORMDL2, ORMDL3, OSBP, PPM1L, PRKACA, PRKACB, PRKACG, PRKAG1, PRKAG3, PRKAR1A, PRKAR1B, PRKAR2A, PRKAR2B, PRKD2, PRKD3, PSAP, SGPL1, SGPP2, SOAT1, SOAT2, SPHK1, SPTLC3, SPTSSA, SPTSSB, STS, SUMF1, SUMF2, UGCG, UGT8, VAPA, VAPB
Column: Table_1.XLS-lipid_metabolism-related_genes-PRKAB1
Caption: (DELs) were collected from the KEGG database and Molecular Signature Database (MSigDB version 7.4) (**Supplementary Table 1**)  Click here for additional data file

Genes (99): ABCB11, ABCB4, ABCC3, ADPRM, AGMO, AGPS, AGT, AHR, AKR1B15, AKR1C1, AKR1C2, AKR1C4, AKR1D1, ALAS1, ALB, ANGPTL4, ANKRD1, ARNT, ARNT2, B4GALT6, BAAT, BMAL1, CARM1, CAV1, CCNC, CDK19, CDK8, CGA, CHD9, CIDEC, CLOCK, CREBBP, CUBN, CYP11A1, CYP11B1, CYP11B2, CYP17A1, CYP19A1, CYP21A2, CYP24A1, CYP27B1, CYP2D6, CYP2E1, CYP2R1, CYP39A1, CYP3A4, CYP7B1, DHRS7B, EP300, ESRRA, FABP12, FABP4, FABP6, FABP7, FABP9, FAM120B, FAR2, FDX1, FDX2, FDXR, FHL2, GAL3ST1, GC, GK3, GLIPR1, GPS2, GRHL1, GSTM4, HDAC3, HELZ2, HSD11B1, HSD11B2, HSD17B1, HSD17B13, HSD17B14, HSD17B2, HSD3B1, HSD3B2, HSD3B7, INSIG1, INSIG2, JMJD7-PLA2G4B, LGMN, LHB, LRP2, LYPLA1, LYPLA2, MED1, MED10, MED11, MED12, MED13, MED13L, MED14, MED15, MED16, PNLIP, PNLIPRP1, TKFC
Column: Table_1.XLS-lipid_metabolism-related_genes-LIPF
Caption: (DELs) were collected from the KEGG database and Molecular Signature Database (MSigDB version 7.4) (**Supplementary Table 1**)  Click here for additional data file

Genes (98): ACADSB, ADH1A, ADH1B, ADH4, MED18, MED19, MED20, MED21, MED22, MED23, MED24, MED25, MED26, MED27, MED28, MED29, MED30, MED31, MED4, MED6, MED7, MED8, MED9, MOGAT1, MOGAT2, MOGAT3, MTF1, NCOA1, NCOA2, NCOA3, NCOA6, NCOR1, NCOR2, NPAS2, NR1D1, NRF1, OSBPL1A, OSBPL2, OSBPL3, OSBPL6, OSBPL7, OSBPL9, PEX11A, PIAS4, PLIN2, PLIN3, PLPP6, PNPLA4, PNPLA5, POMC, PPARG, PPARGC1A, PPARGC1B, PPP1CA, PPP1CB, PPP1CC, RGL1, RORA, RXRB, SAR1B, SEC23A, SEC24A, SEC24B, SEC24C, SEC24D, SERPINA6, SIN3A, SIN3B, SLC10A1, SLC10A2, SLC27A5, SLCO1A2, SLCO1B1, SLCO1B3, SMARCD3, SRD5A1, SRD5A2, STAR, STARD3, STARD3NL, STARD4, STARD5, STARD6, SULT2A1, SUMO2, TBL1X, TBL1XR1, TGS1, THRAP3, TIAM2, TNFRSF21, TRIB3, TSPO, TSPOAP1, TXNRD1, UBE2I, UGT1A9, VDR
Column: Table_1.XLS-lipid_metabolism-related_genes-MED17
Caption: (DELs) were collected from the KEGG database and Molecular Signature Database (MSigDB version 7.4) (**Supplementary Table 1**)  Click here for additional data file

Genes (98): ABCG5, ABCG8, ADH6, ADIPOQ, ADIRF, AHRR, AKR1B10, ANGPTL8, APOC3, APOH, CCND3, CDK4, CEBPA, CEBPB, CEBPD, CERT1, COMT, CPT1C, CYP2B6, CYP3A5, CYP3A7, CYP3A7-CYP3A51P, DGKK, DHRS11, EBF1, EGR2, FDX2, GPAT4, GPX3, GPX5, GPX6, GPX7, GPX8, HACD3, HSD11B1L, HSD17B6, KLF5, LEP, LIPA, LPA, LRP1, LRPAP1, LRTOMT, MIGA1, MIGA2, MMUT, NCEH1, NFKB1, NPC1, NPC2, NR2F2, OXSM, PCK1, PIP4P1, PLAAT1, PLAAT2, PLAAT4, PLAAT5, PLPP1, PLPP2, PLPP3, PLTP, PNLIPRP3, PRXL2B, PSAPL1, RELA, SELENOI, SLC2A4, SORT1, SULT1E1, SULT2B1, TNF, TSPOAP1, UGT1A1, UGT1A10, UGT1A3, UGT1A4, UGT1A5, UGT1A6, UGT1A7, UGT1A8, UGT2A1, UGT2A2, UGT2A3, UGT2B10, UGT2B11, UGT2B15, UGT2B17, UGT2B28, UGT2B4, UGT2B7, VDAC1, VDAC2, VDAC3, WNT1, WNT10B, ZNF467, ZNF638
Column: Table_1.XLS-lipid_metabolism-related_genes-ADH5
Caption: (DELs) were collected from the KEGG database and Molecular Signature Database (MSigDB version 7.4) (**Supplementary Table 1**)  Click here for additional data file

Genes (6): CYP2J2, DGKG, ETNPPL, FGF1, LPCAT3, PLIN2
Column: Table_2.XLS-coef-Gene
Caption: values using the 2 - ΔΔCt method. Primer sequences for RT-qPCR are shown in **Supplementary Table 2**  Click here for additional data file

Paper: PMC9010535
